Gene lists read by software from the paper's tables and supplementary files (Rummagene). Names were converted to human gene symbols, whatever the organism studied; row order is not kept.

Genes (25): CDKN1A, BCL2, MIF, RPS6KA1, JAG1, CCND1, GATA6, MAPRE1, AKT1, KRAS, GSK3B, EP300, SHC1, COPS2, E2F1, SOX4, CDX2, RHOB, MAPK7, RTN4, LMO2, NTRK3, NOTCH2, E2F3, CDC25A
Column: 1471-2105-16-S5-S5.nxml--Genes_Associated_with_Cancer
Caption: With MtLasso**2**  List of cancer and ovarian cancer associated genes in the integrated networkAKT1BCL2CCND1CDC25ACDKN1AE2F1E2F3EP300GATA6KRASSHC1

Genes (11): CDC25A, GATA6, CCND1, SHC1, AKT1, KRAS, EP300, CDKN1A, BCL2, E2F1, E2F3
Column: 1471-2105-16-S5-S5.nxml--Genes_Associated_with_Ovarian_Cancer
Caption: With MtLasso**2**  List of cancer and ovarian cancer associated genes in the integrated networkAKT1BCL2CCND1CDC25ACDKN1AE2F1E2F3EP300GATA6KRASSHC1

Paper: PMC4402579
